Paper: PMC12053557
Gene lists read by software from the paper's tables and supplementary files (Rummagene). Names were converted to human gene symbols, whatever the organism studied; row order is not kept.

Column: mmc2.xlsx-down_Treatment_vs_Model-Unnamed_1
Genes (21): APH1B, ATF3, DUSP1, DUSP5, DUSP6, EGR1, FKTN, FOS, FOSB, H2BC21, JUNB, LSM4, MED29, NR4A1, PCDHGC3, PLA2G15, PPP1R15A, TNF, TRIB1, TYSND1, ZFP36
